Paper: PMC5414340
Source: Rummagene, which extracts columns of genes from supplementary tables. Genes are given as human symbols even where the study used another organism, and not in the table's order.

Column: 13287_2017_562_MOESM1_ESM.docx-0-Gene_Name
Caption: were processed for gene expression analysis of endothelial-associated genes (PECAM, vWF, CDH5, KDR, TEK, TIE**1**)  Is a table presenting primer sequences. (DOCX 24 kb)
Genes (30): ACTA2, ACTB, ANGPT2, CD248, CDH5, CSPG4, DES, DLL4, FLT4, JAG1, KDR, KITLG, LEPR, LIFR, MCAM, PDGFA, PDGFB, PDPN, PECAM1, POU5F1, PROX1, RGS5, RPL13A, RUNX2, SPP1, TEK, TIE1, TNFRSF11A, TNFSF11, VWF
